Gene lists read by software from the paper's tables and supplementary files (Rummagene). Names were converted to human gene symbols, whatever the organism studied; row order is not kept.

Genes (166): ARHGEF11 ARHGEF17 ARPC3 ARPC4 ARPC5 BID BIK BIRC3 BMP5 C4A C8A CAMK1 CAMK2D CAPNS1 CARD16 CASP3 CASP6 CASP9 CCR7 CD247 CD58 CDC25A CDC34 CDK1 CDK4 CDKN1B CHRM1 COL4A2 CSK CSNK1D CSNK2A1 CTLA4 CTNNA3 CXCL8 CXCR3 CXCR4 DAXX DFFB DUSP1 DVL1 E2F1 EEA1 EGFR EIF2AK2 EIF2B5 EIF2S3 EIF3A EIF4G1 EIF4G3 ELK1 ETS2 ETV3 EZR F10 F11 FANCD2 FAS FCER1G FGB FOS FOXO4 FPR1 FZD1 GABRA6 GH1 GNAQ GNAS GNGT1 GRB2 GRIN2B GRIP1 GSK3B GZMB HBA1 HIF1A HLA-DRA HLA-DRB1 HMGB2 HMGN1 HRAS HSPB2 ICAM1 IFNA1 IFNB1 IFNG IFNGR1 IGF1 IGF1R IKBKG IL1A IL1R1 IL2 IL2RA IL2RB IL5 IL6 IL6R IRF9 IRS1 ITGA1 ITGAM ITGB1 ITGB2 ITGB3 JAK1 JAK2 JAK3 JUN KLRC4 LDHC LIN7A LTA LYN MAFK MAP2K1 MAP2K2 MAP2K3 MAP3K1 MAP3K14 MAPK1 MAPK14 MAPK3 MCM3 MEF2A MNAT1 MYC MYL2 NCOA1 NCOA2 NFKB1 NFKBIA NR0B2 PECAM1 PGK1 PIK3CA PIK3R1 PLAT PLCG1 POLR2A PPP1CA PPP2CA PPP2CB PRAM1 PRKAB2 PRKACB PRKACG PRKAR1A PRKAR1B PRKCA PSMB1 RAB5A RANGAP1 RB1 RXRA SDHC SKIL SKP1 SLC23A1 SOCS3 SOD1 SUCLA2 TNFRSF13C TNFRSF1B TPI1 TXLNA UBE2E2
Column: pone.0123047.s006.xlsx-Table_S5_C2_CPBIOCARTA_trt_5_--Unnamed_17
Caption: Biocarta gene set analysis comparing 5 mg/kg morphine (trt5) to control (trt0).(XLSX)  Click here for additional data file

Genes (161): ARHGEF18 ARHGEF5 ARPC4 ARPC5 BIRC2 BMP7 BORCS8-MEF2B C4B C9 CAMK1G CAMK2G CAPNS2 CASP2 CASP3 CASP4 CASP7 CD28 CD3D CD8A CDC42 CDK1 CDK2 CDKN1A CHRNA1 CHUK COL4A3 COPA CTBP1 CTNNB1 CYCS DFFA DNM1 DUT EGFR EIF2S1 EIF4A1 EIF4G2 EIF5 ELK1 EP300 EZR F12 F2 FADD FANCE FAS FASLG FGG FOS FZD1 GH1 GHR GNA15 GNAI1 GNAS GPHN GRB2 GRIN2C GSK3A GSK3B GTF2A1 HBA2 HDAC1 HDAC5 HGF HLA-A HLA-DRB1 HRAS HSP90AA1 IFNB1 IFNG IFNGR2 IGF1 IGF1R IL12A IL15 IL1RAP IL2RG IL3 IL4 IL5RA IL6ST IRAK1 ITGA1 ITGA4 ITGAL ITGB1 ITGB2 JAK1 JAK2 JAK3 JUN KLRD1 LCK LIMK1 MAP2K1 MAP2K2 MAP2K3 MAP2K4 MAP2K6 MAP3K14 MAP3K5 MAPK1 MAPK14 MAPK3 MAPK8 MARCKS MBD3 MCM4 MPL MYLK MYT1 NCOA2 NCOA3 NFATC1 NFKB1 NFKBIA NGF NME1 NR1H3 PECAM1 PIK3CA PIK3CG PKLR PLAU PLCB1 POLR1A PPP1R1B PPP2CA PPP2R1A PRKACB PRKACG PRKAG1 PRKAR1A PRKAR1B PRKAR2A PRKCA PRKCB PSMB2 PTCH1 PTPRB RAB6A RAP1B RARA RBX1 RCC1 RELA RPS6KB1 SDHD SELE SKP2 SLC23A2 SMAD2 STAT1 THRA TNF TNFRSF17 TOP2A TRADD TREH UBE2F
Column: pone.0123047.s006.xlsx-Table_S5_C2_CPBIOCARTA_trt_5_--Unnamed_18
Caption: Biocarta gene set analysis comparing 5 mg/kg morphine (trt5) to control (trt0).(XLSX)  Click here for additional data file

Genes (152): ARHGEF19 ARPC1A ARPC5 BIRC3 BMPR1A C5 CAMK4 CASP3 CASP6 CASP8 CAV1 CD3E CD4 CDC42 CDK2 CDK4 CDK5 CDKN1A COL4A4 CSF3 CTNNB1 CYTH1 DFFB E2F1 EHHADH EIF2S2 EIF4A2 EIF4G3 EPN1 F2 F2R F9 FANCF FASLG FHL2 FOS GHR GIT2 GJA1 GNAQ GNB1 GRB2 GRIN2D GSK3B GTF2E1 GZMB HBB HDAC1 HDAC2 HLA-DRA HNF1A HRAS HSPB1 ICAM1 IFNG IGF1 IGF1R IL10 IL12A IL12B IL16 IL1RN IL3 IL4 IL6 IRS1 ITGAL ITGB1 ITGB2 JAK1 JUN JUND LAT LCK LDB1 MAP2K1 MAP2K2 MAP2K4 MAP3K1 MAP3K14 MAP3K7 MAP4K5 MAPK14 MAPK3 MAPT MASP1 MCM5 MDM2 MEF2C MTA1 NCF2 NCOA3 NCOR1 NFATC1 NFATC2 NFKB1 NFKBIA NGF NGFR NR1H4 NUCLEOLIN PAK1 PECAM1 PIK3CA PIK3CG PIK3R1 PLG POLR1B PPARA PPP2CA PPP2R1B PRF1 PRKACG PRKAG1 PRKAG2 PRKAR1B PRKAR2A PRKAR2B PRKCA PRKCB PROC PSMB3 PTPN6 PTPRA PTPRC RAB7A RAF1 RB1 RELA SELL SELP SH3GLB1 SHC1 SHH SKP1 SLC25A4 SLC2A1 SMAD3 SRC STAT1 STAT2 TFDP1 THRB TNFSF13 TOP2B TP53 TPI1 TPX2 TRA TRAF2 UBE2G1 XDH
Column: pone.0123047.s006.xlsx-Table_S5_C2_CPBIOCARTA_trt_5_--Unnamed_19
Caption: Biocarta gene set analysis comparing 5 mg/kg morphine (trt5) to control (trt0).(XLSX)  Click here for additional data file

Genes (156): ARHGEF2 ARPC1B BMPR2 C6 CAMKK1 CAP1 CASP3 CASP6 CASP7 CASP9 CD3G CD40LG CDK4 CDK6 CDKN2D COL4A5 CREBBP CRKL CYTH2 DVL1 EIF2S3 EIF4E EP300 EPS15 F2R F7 FADD FANCG FKBP1A FLT1 FOS FYN GADD45A GNAI1 GNAQ GNAS GNGT1 GRB2 GTF2F1 HDAC2 HDAC5 HLA-DRB1 HMBS HRAS HSP90AA1 HSPB2 IGF1R IL10 IL11 IL12B IL12RB1 IL17A IL2 IL3RA IL5 IL6 IL6R IL9 INPPL1 ITGA1 ITGAL ITGB1 ITGB3 JAG1 JAK2 JAK3 JUN LDHA LEF1 LMNA LY96 MAP2K1 MAP2K2 MAP2K4 MAP2K6 MAP3K1 MAP3K7 MAP4K2 MAPK1 MAPK14 MAPK3 MAPK8 MASP2 MCM6 MEF2D MRE11 MTA3 MTOR MYD88 MYL2 NCK1 NCOR2 NFATC2 NFKB1 NFKBIA NGFR NMI NOTCH1 NR1I3 PAK1 PDGFA PDGFRA PDK2 PIK3CA PIK3CG PIK3R1 PLAT PLCB1 POLR1C PPP1CA PPP2CA PPP2R2A PPP3CA PRKACB PRKAG1 PRKAG3 PRKAR1A PRKAR2A PRKAR2B PROS1 PSMB4 PTGER1 PTK2 PTPRC RAB8A RAC1 RAF1 RASA1 RB1 RELA RIPK1 RXRA SELL SELP SERPINB2 SET SH3GLB2 SHC1 SIRT1 SKP2 SLC25A6 SLC2A3 SMAD4 SOD2 SRC STAT2 STAT3 STAT6 TNFSF13B TP53 TRA TRB UBE2G2 VCAM1 XPO1 ZBTB16
Column: pone.0123047.s006.xlsx-Table_S5_C2_CPBIOCARTA_trt_5_--Unnamed_20
Caption: Biocarta gene set analysis comparing 5 mg/kg morphine (trt5) to control (trt0).(XLSX)  Click here for additional data file

Genes (138): ARHGEF3 ARPC2 C7 CAMKK2 CASP6 CASP7 CASP8 CASP9 CCNB1 CDK1 CDK6 CDKN1A CFLAR CHEK1 CHRD COL4A6 CSF2 CSK CSNK1A1 CYTH3 EIF4G1 ELAVL1 ESRRA F2 F5 FABP1 FAF1 FGA FLT4 FRAT1 GNB1 GRB2 GSK3B HDAC1 HIC1 HLA-DRA HOXA7 HRAS HSP90AA1 HUS1 ICOS IKBKB IL12A IL12RB1 IL12RB2 IL18 IL1A IL3 IL4 IL6 IL6ST INS IRAK1 ITGB1 ITGB2 JAK3 JUN KIT KITLG LMNB1 LYN MAP2K3 MAP2K4 MAP3K1 MAPK1 MAPK11 MAPK14 MAPK3 MAPK8 MBL2 MCM7 MDM2 MED1 MKNK1 MTOR MYC MYLK NBN NCKAP1 NFATC3 NFKB1 NHERF1 NOS3 NTRK1 PARP1 PDGFRA PDPK1 PDZK1 PIK3CA PIK3R1 PLAU POLR1D POLR2A PPARA PPP2R2B PRKACB PRKACG PRKAR1B PRKAR2A PRKAR2B PRKCA PSEN1 PSMB5 PTEN PTK2 PTK2B PXN RAB9A RAF1 RAP2B RARA RELA RHOA RIPK1 SELP SERPINC1 SERPINE1 SH3KBP1 SHC1 SMAD7 SOS1 SP100 STAT3 STAT4 TEP1 TFDP1 TGFB1 THY1 TNF TNFRSF11A TRAF2 TRB TSC2 UBE2L3 UQCRC1 UROD WASF1 WEE1
Column: pone.0123047.s006.xlsx-Table_S5_C2_CPBIOCARTA_trt_5_--Unnamed_21
Caption: Biocarta gene set analysis comparing 5 mg/kg morphine (trt5) to control (trt0).(XLSX)  Click here for additional data file

Genes (128): ARHGEF4 ARPC3 C8A CASP7 CASP8 CASP9 CDC25C CDK7 CDKN1B CHEK2 CHUK CREB1 CTF1 CTNNB1 CXCR3 CYCS CYTH4 EIF4G2 F8 FAS FAT1 FGB FLT1 FYN FZD1 GNGT1 HDAC10 HDAC5 HIF1A HLA-DRB1 HRAS HSP90AA1 ICOSLG IKBKG IL12B IL12RB2 IL18 IL1A IL6 IL7 INSR IRAK1 IRAK2 JUN KITLG KNG1 LCK LMNB2 MAP2K1 MAP2K4 MAP2K6 MAP3K14 MAPK1 MAPK13 MAPK14 MAPK3 MAPK8 MAPKAPK2 MRE11 MTOR MYL2 NFATC1 NFATC4 NFKB1 NFKBIA NOS1 NTRK1 ORC1 P4HB PAK1 PCNA PDGFA PDK2 PDPK1 PFN1 PIK3CA PIK3CG PIK3R1 PITX2 PLA2G4A PLCB1 PLCG1 PLG PPARD PPP2R2C PRF1 PRKACB PRKACG PRKAR1A PRKAR2A PRKAR2B PRKCB PSMB6 PTCH1 PXN RAC1 RAPSN RARA RBPJ REN RPS6KB1 RXRA SELPLG SNAI1 SOD1 SOS1 SRC STAT4 STAT5A SUMO1 TAB1 TANK TAX1BP3 TERF1 TFPI TGFB1 TGFB2 TNFAIP3 TNFRSF1A TNFSF11 TRA TRAF3 UBE2L6 UBE2M UROS WASL YWHAH ZAP70
Column: pone.0123047.s006.xlsx-Table_S5_C2_CPBIOCARTA_trt_5_--Unnamed_22
Caption: Biocarta gene set analysis comparing 5 mg/kg morphine (trt5) to control (trt0).(XLSX)  Click here for additional data file

Genes (114): ARHGEF5 ARPC4 C9 CASP8 CASP9 CDK1 CDKN1A CDKN2A CXCL8 CXCR4 CYCS DVL1 EIF2S1 EIF4G3 EP300 F9 FASLG FGG FLT4 GBF1 GNA11 GRB2 GSK3B HDAC11 HRAS HSP90AA1 IKBKB IKZF3 IL13 IL18 IL18R1 IL2 IRAK3 JAK2 JUN KDR LAMA2 LBP LCK MADD MAP2K1 MAP2K2 MAP2K6 MAP3K1 MAP4K2 MAPK1 MAPK3 MAPK8 MAPKAPK3 MEF2D MKNK1 MYD88 NBN NCOR2 NFATC2 NFKB1 NFKBIA NME1 NOX1 ORC2 PDGFRA PDK2 PDPK1 PFKL PIK3C2G PIK3CA PIK3CG PIK3R1 PIR PLCB1 PLCG1 PPARG PPP2R2D PPP3CA PRKACB PRKACG PRKAR1A PRKAR1B PRKAR2B PRKCA PRKCE PSMB7 PTPN6 RAC1 RAF1 RB1 RELA RXRA SELP SERPINE1 SHH SMAD1 SNAI2 SOD2 SPRY1 SRC STAT5A STAT5B TERT TGFB1 TGFB2 TGFB3 TNF TNFAIP3 TNFRSF1B TRA TRAF3 TRAF5 TRAF6 TRB TRRAP VCL VEGFA WNT1
Column: pone.0123047.s006.xlsx-Table_S5_C2_CPBIOCARTA_trt_5_--Unnamed_23
Caption: Biocarta gene set analysis comparing 5 mg/kg morphine (trt5) to control (trt0).(XLSX)  Click here for additional data file

Genes (114): ARHGEF6 ARPC5 CASP9 CDK11A CDKN1B CDKN2B CFB DFFA EDN1 EIF5 FGA FZD1 GADD45A GNAI1 GPLD1 HDAC1 HDAC2 HIF1A HRAS HSD17B4 HSPA1A IFNG IL15 IL18R1 IL2RA IL3 IL9 ITK JAK2 JUN KITLG KNG1 LAMA3 LAT LEF1 LYN MAP2K1 MAP2K2 MAP2K3 MAP2K4 MAP3K1 MAP3K5 MAPK14 MAPK3 MKNK2 MTOR MYC MYL2 NFATC1 NFKB1 NFKBIA NME2 NOS2 NSMAF ORC3 PARP1 PDPK1 PFKM PIK3C2G PIK3CA PIK3CG PIK3R1 PLAT PLCG1 PPP2R3A PPP3CA PPP3CB PRKACB PRKACG PRKAR1A PRKAR1B PRKAR2A PRKCA PRKCB PSMA7 PSMC2 PTEN PTK2B RAC1 RAD1 RAD50 RAF1 RARA RB1 RBL1 RELA RHOA RIPK1 SELPLG SMAD4 SMO SOD3 SPRY2 SRC STAT5B STAT6 TBP TBX2 TERT TGFB2 TGFB3 TGFBR1 TIMP3 TNF TNFRSF1A TNFRSF1B TNKS TRADD TRAF6 TRB TUBA1A VHL WNT1 XIAP
Column: pone.0123047.s006.xlsx-Table_S5_C2_CPBIOCARTA_trt_5_--Unnamed_24
Caption: Biocarta gene set analysis comparing 5 mg/kg morphine (trt5) to control (trt0).(XLSX)  Click here for additional data file

Genes (106): ARHGEF7 BAIAP2 CDK11B CDKN2A CFD CYCS DFFB DHFR EIF6 ELSPBP1 FGB GATA4 GNAS GNB1 HDAC3 HRAS HSP90AA1 IFNGR1 IGFBP3 IL1A IL2 IL2RB IL4 ITGA1 JUN KDELR1 LAMA4 LCK LEF1 LMNA LY96 LYN MAP2K1 MAP2K2 MAP2K3 MAP2K4 MAP2K6 MAP3K1 MAP3K14 MAP3K7 MAP4K1 MAPK8 MDM2 MEF2A MYC MYLK NFATC2 NFKB1 NFKBIA NOS3 ORC4 PABPC1 PDPK1 PFKP PICALM PIK3CA PIK3CG PIK3R1 PLCB1 PLCG1 PLD1 PLG PPP2R3B PPP3CB PPP3CC PRKACB PRKACG PRKAR1A PRKAR1B PRKAR2A PRKAR2B PRKCA PRKCB PSMC3 PTK2 PTK2B PTPN11 RAC1 RAD17 RAD51 RAF1 RBL2 RELA SHC1 SMAD5 SPRY3 SPTAN1 STAT4 STAT5A STAT6 SUFU TAB1 TGFB3 TGFBR2 TNF TNFRSF1B TNFRSF9 TP53 TRA TRAF1 TRAF6 TUBA1C TYK2 WASL YWHAH ZBTB7A
Column: pone.0123047.s006.xlsx-Table_S5_C2_CPBIOCARTA_trt_5_--Unnamed_25
Caption: Biocarta gene set analysis comparing 5 mg/kg morphine (trt5) to control (trt0).(XLSX)  Click here for additional data file

Genes (97): ARHGEF9 BORCS8-MEF2B CDKN2B CFL1 CFLAR DFFA E2F1 F2 FADD FGG GNB1 GNGT1 GSK3B GZMB HDAC4 HSPA1A IFNGR2 IL2 IL2RA IL2RG IL5 ITGB1 KDELR2 KDR LMNB1 MAP2K1 MAP2K2 MAP2K3 MAP2K4 MAP2K6 MAP3K1 MAP3K7 MAP3K9 MAPK1 MAPK14 MAPK8 MASP1 MYD88 MYT1 NFKB1 NFKBIA NGF NPPA NR3C1 ORC5 PDK2 PIK3CA PIK3CG PIK3R1 PLCG1 PPP1R12B PPP2CA PPP3CA PPP3CC PRKACB PRKACG PRKAR1A PRKAR1B PRKAR2A PRKAR2B PRKCA PRKCB PROC PSMC4 PTGS1 PTK2 PTPA PTPN6 RAC1 RAD50 RAF1 RASA1 RBBP8 RELA RHOA RPS6KA1 SHC1 SIN3A SOS1 SP1 SPRY4 SRC STAT5B TGFB1 TGFBR1 TGFBR3 TLR4 TNF TP53 TRAF2 TRB TUBA3C TWIST1 TYK2 VCAM1 WASF1 XRCC5
Column: pone.0123047.s006.xlsx-Table_S5_C2_CPBIOCARTA_trt_5_--Unnamed_26
Caption: Biocarta gene set analysis comparing 5 mg/kg morphine (trt5) to control (trt0).(XLSX)  Click here for additional data file

Genes (92): CDKN2C CHUK DFFB DIAPH1 F2 FGF2 GAS2 GNA12 GNGT1 GRB2 GSK3B HDAC5 HNF1A IL12A IL3 IL4 IL6 INS IRS1 ITGAX JUN KDELR3 KLKB1 LMNA LMNB2 MAP2K1 MAP2K4 MAP2K5 MAP2K6 MAP2K7 MAP3K1 MAPK1 MAPK14 MAPK3 MAPK7 MAPK8 MASP2 MDM2 MEF2C MYC NFKB1 NFKBIA NGFR NOS3 NR3C1 ORC6 PAK1 PDPK1 PIK3CG PIK3R1 PLCG1 PLK1 PPP2CA PPP2R5A PPP3CA PPP3CB PRKACG PRKAR1A PRKAR1B PRKAR2A PRKAR2B PRKCA PRKCB PRKCE PROS1 PSMC6 PTEN PTK2 PXN RAC1 RAD51 RAF1 RASA1 RELA RHOA RIPK1 ROCK1 SHC1 SIN3B SOS1 SRC STAT5A TGFB2 TGFBR2 TLN1 TNF TOB1 TRAF3 TUBA4A USH1C WASF2 XRCC6
Column: pone.0123047.s006.xlsx-Table_S5_C2_CPBIOCARTA_trt_5_--Unnamed_27
Caption: Biocarta gene set analysis comparing 5 mg/kg morphine (trt5) to control (trt0).(XLSX)  Click here for additional data file

Genes (82): CDKN2D CRADD CXCL8 DIABLO F2R FKBP1A GNA13 GSN HDAC1 HDAC6 HRAS IL12B IL4 IL4R JAK1 JUN KNG1 LMNA LMNB1 MAP2K1 MAP2K4 MAP2K6 MAP3K1 MAP3K14 MAP3K7 MAPK14 MAPK3 MAPK8 MAPKAPK2 MBL2 MEF2A MEF2D NFKBIB NLK PAK1 PDE2A PDGFRA PDPK1 PIK3CA PIK3R1 PPP2R5B PPP3CB PPP3CC PRKACB PRKAR1A PRKAR1B PRKAR2A PRKAR2B PRKCA PRKCB PRKCZ PRKDC PSMD11 PTEN PTK2 PTPN11 PTPN6 PXN RAD9A RAF1 RALA RALBP1 RELA RHOA RPS6 SERPINC1 SHC1 SMAD3 SMPD1 SOS1 SRF STAT5B SYK TGFB3 TLR2 TNFAIP3 TOB2 TP53 TUBA4B WASF3 WT1 ZFYVE9
Column: pone.0123047.s006.xlsx-Table_S5_C2_CPBIOCARTA_trt_5_--Unnamed_28
Caption: Biocarta gene set analysis comparing 5 mg/kg morphine (trt5) to control (trt0).(XLSX)  Click here for additional data file

Genes (81): BORCS8-MEF2B CYCS E2F1 ENDOG F2RL3 GATA4 GNAQ HDAC7 IL12RB1 IL5 IL9 JAK2 JAK3 LIMK1 LMNB2 LPL MAP2K2 MAP2K4 MAP2K7 MAP3K1 MAP3K14 MAP3K7 MAPK1 MAPK3 MAPKAPK5 MEF2C MET MUSK MYD88 NFATC1 NQO1 PAK2 PDE3A PIK3CA PIK3CG PIK3R1 PPARA PPARD PPP2CA PPP2R5C PPP3CC PRKACG PRKAR1B PRKAR2A PRKAR2B PRKCA PRKCB PROC PSMD12 PTK2 PTK2B RAB5A RAC1 RAF1 RALBP1 RB1 RHOA RIPK1 RPS6 RPS6KA1 RPS6KB1 SHC1 SLC2A4 SMAD4 SOS1 SP1 SRC SRF STAT1 STAT4 STAT5A SYNJ1 TFPI TGFBR1 TLR4 TNFRSF1A TP53 TP73 TRA VAV1 WASL
Column: pone.0123047.s006.xlsx-Table_S5_C2_CPBIOCARTA_trt_5_--Unnamed_29
Caption: Biocarta gene set analysis comparing 5 mg/kg morphine (trt5) to control (trt0).(XLSX)  Click here for additional data file

Genes (73): DAXX GNA12 GNB1 GSK3B HDAC8 IL12RB2 IL6 KNG1 LTA MAP3K1 MAP3K7 MAPK1 MAPK14 MAPK3 MAPK8 MAX MEF2C MYL2 NFATC2 NFKB1 NRG1 PAK1 PARP1 PDE3B PIK3R1 PPARGC1A PPP2CA PPP2R5D PRKACB PRKAR1A PRKAR2A PRKAR2B PRKCA PRKCB PROS1 PSMD14 PTK2B PTPRC PTPRR RAC1 RAF1 RALGDS RASA1 RB1 RELA RHOA ROCK1 RPA1 RPS6KA1 RPS6KB1 SHC1 SKP2 SOS1 SP3 SRF STAT1 STAT3 STAT5B SYK SYNJ2 TANK TGFBR1 TGFBR2 TLN1 TLR7 TNFRSF1B TP53 TRA TRADD TRB TREX1 TRIO XIAP
Column: pone.0123047.s006.xlsx-Table_S5_C2_CPBIOCARTA_trt_5_--Unnamed_30
Caption: Biocarta gene set analysis comparing 5 mg/kg morphine (trt5) to control (trt0).(XLSX)  Click here for additional data file

Genes (68): DFFA GNA13 GNGT1 HAND1 HDAC9 IL18R1 IL7 MAP3K10 MAP3K14 MAPK3 MAPK8 MEF2A MEF2D MYLK MYT1 NFATC1 NFATC3 NFKBIA NKX2-5 NRG2 PAK1 PIK3CA PLCG1 PPP2CA PPP2R5E PPP3CA PRF1 PRKACB PRKACG PRKAR1B PRKAR2B PRKCA PRKCB PRKDC PSMD6 PXN RAF1 RASA1 RBL1 RELA RHOA RPS6KB1 S1PR1 SERPINC1 SHC1 SMAD3 SMAD4 SOS1 SRF STAT3 STAT5A SYK TAF1 TBXAS1 TGFBR2 TGFBR3 TLR9 TNF TP53 TRA TRADD TRAF2 TRB TSC1 TYK2 VAV1 WEE1 YWHAH
Column: pone.0123047.s006.xlsx-Table_S5_C2_CPBIOCARTA_trt_5_--Unnamed_31
Caption: Biocarta gene set analysis comparing 5 mg/kg morphine (trt5) to control (trt0).(XLSX)  Click here for additional data file

Genes (64): BORCS8-MEF2B CXCL8 DFFB GNAI1 H3C14 HAND2 IL2 MAP3K11 MAP3K5 MAPK8 ME1 MEF2A MYC MYD88 MYL2 MYOD1 NFATC1 NFATC2 NFATC4 NOG NRG3 OPHN1 PAK1 PAQR5 PGLYRP1 PIK3CG PLCG1 PPP3CB PRKAA1 PRKACG PRKAR1A PRKAR2A PRKCA PRKCB PSMD8 PTEN PTK2 RAF1 RB1 RELA RHOA ROCK2 RPS6KA1 SERPING1 SHC1 SLC2A4 SMAD4 SMPD1 SOS1 SRC STAT5B TAB1 TFDP1 TLR2 TNFRSF1A TP53 TRAF6 TRB TSC2 TYK2 VAV2 WASF1 XIAP YWHAH
Column: pone.0123047.s006.xlsx-Table_S5_C2_CPBIOCARTA_trt_5_--Unnamed_32
Caption: Biocarta gene set analysis comparing 5 mg/kg morphine (trt5) to control (trt0).(XLSX)  Click here for additional data file

Genes (54): BORCS8-MEF2B FADD GNAQ HBEGF IL4 LTA MAP2K1 MAP3K12 MAPK1 MED1 MEF2C MYL7 NCF2 NFATC1 NFATC2 NFATC3 NFKB1 NMI NPPA PAK1 PAK2 PAQR7 PFN1 PIK3R1 PLCG1 PPARA PPP1R12B PPP3CC PRKAA2 PRKAR1A PRKAR1B PRKAR2B PRKCA PRKCB PXN RAC1 RELA RIPK1 RPN1 RPS6KA5 RPS6KB1 SMPD2 SOCS1 SOS1 SRF TFDP1 THPO TIRAP TLE1 TLN1 TNF TRADD YWHAQ ZAP70
Column: pone.0123047.s006.xlsx-Table_S5_C2_CPBIOCARTA_trt_5_--Unnamed_33
Caption: Biocarta gene set analysis comparing 5 mg/kg morphine (trt5) to control (trt0).(XLSX)  Click here for additional data file

Genes (46): FAS GNB1 HRAS IL4R MAP2K2 MAP3K13 MAPK13 MEF2C MEF2D MRPL11 MYLK NFATC1 NFATC2 NFATC3 NFATC4 NFKBIA NPPB PAK2 PARP1 PDGFA PGR PIK3CA PIP5K1A PPP3CA PRKAB1 PRKAR1B PRKAR2A PRKCB PTEN PTK2 RELA RHOA RPN2 RPS6KA1 SHC1 SLC2A4 SOS1 SPHK1 SPTAN1 SRF STAT1 TGFB1 TLN1 TLR4 TRAF2 WIF1
Column: pone.0123047.s006.xlsx-Table_S5_C2_CPBIOCARTA_trt_5_--Unnamed_34
Caption: Biocarta gene set analysis comparing 5 mg/kg morphine (trt5) to control (trt0).(XLSX)  Click here for additional data file

Genes (47): FASLG GNGT1 IGF1 IL5 MAP3K14 MAPK1 MAPK14 MEF2D MKNK1 MYC NCOR2 NFATC2 NFATC3 NFATC4 PAK3 PIK3CA PIK3CG PIN1 PIP5K1B PKN1 PLCG1 PPP3CB PRKAB2 PRKAR2A PRKAR2B PRKDC PTK2 PTK2B PXN RELA RFC1 RPS6KA5 SOS1 SPHKAP SRF STAT1 STAT2 TAB1 TFDP1 TGFB1 TGFB2 TNF TNFRSF10A TOLLIP UBA1 WNT1 YWHAH
Column: pone.0123047.s006.xlsx-Table_S5_C2_CPBIOCARTA_trt_5_--Unnamed_35
Caption: Biocarta gene set analysis comparing 5 mg/kg morphine (trt5) to control (trt0).(XLSX)  Click here for additional data file

Genes (44): GSN LIF MAP3K2 MAP3K7 MAPK14 MAPK3 MYC NCOA1 NFATC3 NFATC4 NR0B1 PAK1 PAK2 PAK4 PIK3CG PIK3R1 PLCB1 PPP1R12B PPP3CA PPP3CC PRKACA PRKACB PRKAR2B PTK2B PTPN13 RAC1 RAF1 RELA SHC1 SMAD1 SOS1 SRC STAT2 STAT3 STAT5A TAB1 TAB2 TGFB1 TGFB2 TGFB3 TNFRSF10B TNFRSF1A UBE2A WNT1
Column: pone.0123047.s006.xlsx-Table_S5_C2_CPBIOCARTA_trt_5_--Unnamed_36
Caption: Biocarta gene set analysis comparing 5 mg/kg morphine (trt5) to control (trt0).(XLSX)  Click here for additional data file

Genes (38): LMNA MAP3K3 MAPK3 MAPK8 NCOR1 NFATC4 NFKB1 NRIP1 PAK6 PIK3CA PIK3R1 PLA2G4A PPIA PPP1R12B PPP3CB PRKACB PRKACG PRKCA PRKG1 PTPN11 RAF1 RAP1A RB1 RHOA SMAD4 STAT3 STAT4 STAT5B TGFB1 TGFB2 TGFB3 TIRAP TNFRSF25 TP53 TRADD UBE3A VEGFA VIP
Column: pone.0123047.s006.xlsx-Table_S5_C2_CPBIOCARTA_trt_5_--Unnamed_37
Caption: Biocarta gene set analysis comparing 5 mg/kg morphine (trt5) to control (trt0).(XLSX)  Click here for additional data file

Genes (34): LMNB1 MAP3K4 MAPK8 NCOR2 NFKB1 NFKBIA PAK5 PELP1 PIK3CG PPP3CA PPP3CC PRKACG PRKAR1A PRKCA PRKCB PRKG2 PTPN6 PXN RAC1 RAPGEF1 RIPK2 ROCK1 SHC1 SMAD5 STAT4 STAT5A TGFB2 TGFB3 TLR10 TNF TNFSF10 TRAF2 VHL VIPR2
Column: pone.0123047.s006.xlsx-Table_S5_C2_CPBIOCARTA_trt_5_--Unnamed_38
Caption: Biocarta gene set analysis comparing 5 mg/kg morphine (trt5) to control (trt0).(XLSX)  Click here for additional data file

Genes (28): LMNB2 MAP2K1 MAP3K5 MAPT NFKBIA PHB2 PIK3CA PIK3R1 PPP3CB PRKAG1 PRKAR1A PRKAR1B PRKCA PRKCB PTK2 RAF1 RAPGEF2 RHOA RYR2 SMAD6 SOS1 SPTAN1 SRC STAT5A STAT5B TGFB3 TLR2 TNFSF12
Column: pone.0123047.s006.xlsx-Table_S5_C2_CPBIOCARTA_trt_5_--Unnamed_39
Caption: Biocarta gene set analysis comparing 5 mg/kg morphine (trt5) to control (trt0).(XLSX)  Click here for additional data file

Genes (31): MAP2K7 MAP3K6 MAPK1 MYLK NOS2 PAK1 PIK3CG PLA2G4A PLCB1 POLR2A PPP2CA PPP3CC PRKAG2 PRKAR1B PRKAR2A PRKCB PTK2B PXN RAP1A RIPK1 ROCK1 RPS6KB1 SLC7A1 SRC STAT5B STAT6 TGFB1 TLN1 TLR3 TNF TRADD
Column: pone.0123047.s006.xlsx-Table_S5_C2_CPBIOCARTA_trt_5_--Unnamed_40
Caption: Biocarta gene set analysis comparing 5 mg/kg morphine (trt5) to control (trt0).(XLSX)  Click here for additional data file

Genes (25): MAP3K1 MAP3K7 MAPK14 NR0B2 PIK3C2G PIK3R1 PLCG1 PPARGC1A PPP1R12B PRKAG3 PRKAR2A PRKAR2B PRKCA RAC1 RAP1B RPS6KA5 SHC1 STAT6 TGFB2 TLR4 TNNI1 TOLLIP TRAF2 VCL YWHAH
Column: pone.0123047.s006.xlsx-Table_S5_C2_CPBIOCARTA_trt_5_--Unnamed_41
Caption: Biocarta gene set analysis comparing 5 mg/kg morphine (trt5) to control (trt0).(XLSX)  Click here for additional data file

Genes (24): MAP3K14 MAP3K8 MAPK3 NR1H3 PLCB1 PLCG1 PPP3CA PRKAR1A PRKAR2B PRKCA PRKCB RAF1 RAPGEF1 RAPSN RPS6KA1 SHC1 SOCS1 SOS1 SPEN TGFB3 TLR6 TRAF6 VEGFA XIAP
Column: pone.0123047.s006.xlsx-Table_S5_C2_CPBIOCARTA_trt_5_--Unnamed_42
Caption: Biocarta gene set analysis comparing 5 mg/kg morphine (trt5) to control (trt0).(XLSX)  Click here for additional data file

Genes (19): MAP3K5 MAP3K9 MAPK8 NR2F1 PPP3CA PPP3CB PRKAR1B PRKCA PRKCB PRKCD RASA1 SHC1 SOCS3 SP1 SRA1 SRC STAT1 TGFBR1 TLR7
Column: pone.0123047.s006.xlsx-Table_S5_C2_CPBIOCARTA_trt_5_--Unnamed_43
Caption: Biocarta gene set analysis comparing 5 mg/kg morphine (trt5) to control (trt0).(XLSX)  Click here for additional data file

Genes (17): MAP4K1 MAPK8 MEF2C NRIP1 PPP3CB PPP3CC PRKAR2A PRKCB PRKCE PTK2B SOS1 SRC TBP TGFB1 TGFBR2 TLN1 TLR9
Column: pone.0123047.s006.xlsx-Table_S5_C2_CPBIOCARTA_trt_5_--Unnamed_44
Caption: Biocarta gene set analysis comparing 5 mg/kg morphine (trt5) to control (trt0).(XLSX)  Click here for additional data file

Genes (18): MAP4K2 MDM2 MYH2 PDGFA PPP3CC PRKAR2B PRKCB PRKCG RAF1 RHOA SRC STAT5A SYK TGFB2 TGFBR3 TNS1 TOLLIP UTRN
Column: pone.0123047.s006.xlsx-Table_S5_C2_CPBIOCARTA_trt_5_--Unnamed_45
Caption: Biocarta gene set analysis comparing 5 mg/kg morphine (trt5) to control (trt0).(XLSX)  Click here for additional data file

Genes (19): MAP4K3 NFATC1 NFKB1 PIK3CA PRKCA PRKCH RAC1 RAF1 ROCK1 RPS6KA3 SHC1 STAT3 STAT5B TGFB3 TRAF6 VAV1 VCL WNT1 YWHAB
Column: pone.0123047.s006.xlsx-Table_S5_C2_CPBIOCARTA_trt_5_--Unnamed_46
Caption: Biocarta gene set analysis comparing 5 mg/kg morphine (trt5) to control (trt0).(XLSX)  Click here for additional data file

Genes (13): MAP4K4 NFATC2 NFKBIA PIK3CG PRKCB PRKCQ RAF1 SHC1 SOS1 SYK TGFBR1 YWHAE ZYX
Column: pone.0123047.s006.xlsx-Table_S5_C2_CPBIOCARTA_trt_5_--Unnamed_47
Caption: Biocarta gene set analysis comparing 5 mg/kg morphine (trt5) to control (trt0).(XLSX)  Click here for additional data file

Genes (11): MAP4K5 NFATC3 NUMA1 PIK3R1 PTPN7 RAF1 RELA SOS1 STAT1 TRADD YWHAG
Column: pone.0123047.s006.xlsx-Table_S5_C2_CPBIOCARTA_trt_5_--Unnamed_48
Caption: Biocarta gene set analysis comparing 5 mg/kg morphine (trt5) to control (trt0).(XLSX)  Click here for additional data file

Genes (10): MAPK1 NFATC4 PAK2 PPARA RAC1 RELA STAT2 SYK TRAF2 YWHAH
Column: pone.0123047.s006.xlsx-Table_S5_C2_CPBIOCARTA_trt_5_--Unnamed_49
Caption: Biocarta gene set analysis comparing 5 mg/kg morphine (trt5) to control (trt0).(XLSX)  Click here for additional data file

Genes (9): MAPK10 NKX2-5 PARP1 PPARGC1A RAF1 RIPK1 STAT3 VAV1 YWHAQ
Column: pone.0123047.s006.xlsx-Table_S5_C2_CPBIOCARTA_trt_5_--Unnamed_50
Caption: Biocarta gene set analysis comparing 5 mg/kg morphine (trt5) to control (trt0).(XLSX)  Click here for additional data file

Genes (8): MAPK11 NPPA PRKACB PRKCD RASA1 SP1 STAT4 YWHAZ
Column: pone.0123047.s006.xlsx-Table_S5_C2_CPBIOCARTA_trt_5_--Unnamed_51
Caption: Biocarta gene set analysis comparing 5 mg/kg morphine (trt5) to control (trt0).(XLSX)  Click here for additional data file

Genes (7): MAPK12 PIK3CA PRKACG PRKDC RELA STAT5A TNF
Column: pone.0123047.s006.xlsx-Table_S5_C2_CPBIOCARTA_trt_5_--Unnamed_52
Caption: Biocarta gene set analysis comparing 5 mg/kg morphine (trt5) to control (trt0).(XLSX)  Click here for additional data file

Genes (7): MAPK13 PIK3CG PRKAR1A PSEN1 SHC1 STAT5B TNFRSF1A
Column: pone.0123047.s006.xlsx-Table_S5_C2_CPBIOCARTA_trt_5_--Unnamed_53
Caption: Biocarta gene set analysis comparing 5 mg/kg morphine (trt5) to control (trt0).(XLSX)  Click here for additional data file

Genes (7): MAPK14 PIK3R1 PRKAR1B PSEN2 SOS1 STAT6 TNFRSF1B
Column: pone.0123047.s006.xlsx-Table_S5_C2_CPBIOCARTA_trt_5_--Unnamed_54
Caption: Biocarta gene set analysis comparing 5 mg/kg morphine (trt5) to control (trt0).(XLSX)  Click here for additional data file

Genes (6): MAPK3 PPP3CA PRKAR2A PTK2 TRA TRAF2
Column: pone.0123047.s006.xlsx-Table_S5_C2_CPBIOCARTA_trt_5_--Unnamed_55
Caption: Biocarta gene set analysis comparing 5 mg/kg morphine (trt5) to control (trt0).(XLSX)  Click here for additional data file

Genes (5): MAPK4 PPP3CB PRKAR2B RASA1 TRB
Column: pone.0123047.s006.xlsx-Table_S5_C2_CPBIOCARTA_trt_5_--Unnamed_56
Caption: Biocarta gene set analysis comparing 5 mg/kg morphine (trt5) to control (trt0).(XLSX)  Click here for additional data file

Genes (5): MAPK6 PPP3CC PRKCA RB1 VAV1
Column: pone.0123047.s006.xlsx-Table_S5_C2_CPBIOCARTA_trt_5_--Unnamed_57
Caption: Biocarta gene set analysis comparing 5 mg/kg morphine (trt5) to control (trt0).(XLSX)  Click here for additional data file

Genes (5): MAPK7 PRKACB PRKCB RELA ZAP70
Column: pone.0123047.s006.xlsx-Table_S5_C2_CPBIOCARTA_trt_5_--Unnamed_58
Caption: Biocarta gene set analysis comparing 5 mg/kg morphine (trt5) to control (trt0).(XLSX)  Click here for additional data file

Genes (283): A1CF A2M AAAS AADAT AANAT AARS1 AARS2 AASDHPPT AATF ABAT ABCA1 ABCA10 ABCB1 ABCB11 ABCC5 ABCC8 ABCD1 ABCG2 ABHD5 ABL1 ABLIM1 ABR ACACA ACACB ACAD8 ACADL ACADVL ACAN ACD ACER1 ACHE ACIN1 ACO2 ACSL1 ACSM1 ACSS1 ACTA2 ACTB ACTN1 ACTN2 ACTR1A ACVR1B ACVR2A ADA ADAM10 ADAM17 ADAMTS14 ADAR ADCY1 ADCY5 ADCYAP1 ADD1 ADI1 ADIPOQ ADORA1 ADRA1A ADRA2A ADSL AGER AGL AGPAT1 AGRN AGT AGXT2 AHCTF1 AIM2 AK1 AKAP5 AKR1B1 AKR1C4 AKT1 AKT2 ALAD ALB ALCAM ALDH18A1 ALDOA ALG1 ALG5 ALKBH2 AMOT ANAPC1 ANGPT1 ANK1 AP1B1 AP2A1 AP2M1 AP3M1 APBB1IP APC APCS APEX1 APH1A APOA1 APOB APOBEC3G APP APPL1 AQP1 AR ARCN1 ARF1 ARHGAP35 ARHGEF11 ARHGEF18 ARHGEF9 ARNT ARRB1 ARSA ARSB ART1 ASNS ATF1 ATF2 ATF4 ATG12 ATM ATP10A ATP1B1 ATP2A1 ATP5F1A ATP6V0A2 ATR AZIN1 B2M B3GNT2 B4GALT1 BANF1 BCAN BCHE BCL10 BCR BIRC2 BLK BLNK BMAL1 BPNT1 BRAF BRF1 BRF2 BSG BTC BTRC C1QA C2 CAB39 CADM1 CALM1 CALR CASC3 CASP10 CASP3 CASR CAT CBL CBX3 CCAR1 CCNA1 CCNB1 CCNC CCND1 CCNH CCNT1 CCR2 CCT2 CD14 CD207 CD247 CD28 CD44 CD47 CDC40 CDC45 CDC6 CDK1 CDK5 CDX2 CEPT1 CFL1 CGA CHAT CHMP2A CHRFAM7A CHRM3 CHRNA1 CHUK CLDN1 CLP1 CMA1 CNDP2 CNPY3 COL1A1 CP CPE CREBBP CRK CRLS1 CSF2 CTSG CUL2 CYP11A1 CYP51A1 CYSLTR1 DAGLA DCC DCP1A DCPS DDOST DDX23 DGCR8 DKC1 DLAT DNA2 DNAJC3 DPM1 DPM2 DPP4 DUSP3 E2F1 EEF1A1 EEF2K EIF1AX EIF4G1 F10 FARP2 FGF1 FIG4 FKBP1A FYN GABBR1 GJA1 GLS GNA11 GNAI1 GNAS GNB1 GPC1 GPR17 GTF2F1 GUCY1A2 H2AX HDAC1 HGF HRAS HTR1A IFNA1 IFNG IKBKB IKBKG INPP4B IRAK1 IRAK2 ITGA1 ITPR2 JAML KCNA1 KCNK1 KCNMB1 KIF11 KNL1 LPCAT1 LPCAT3 LSM10 LZTS1 MAOA MBOAT7 MT-CO1 NELFB NMT2 OPN1LW PCNA PRKAA1 PTGDR2 RAB3A RHAG SLC10A6 SLC15A1 SLC16A10 SLC18A1 SLC22A1 SLC2A1 SLC30A1 VEGFD
Column: pone.0123047.s007.xlsx-Table_S6_C2_CPREACTOME_trt_5_--Geneset_genes
Caption: hippocampus following neonatal morphine exposure (MS5 vs. controls) and complete listings are provided in (S2–**S6**)  Reactome gene set analysis comparing 5 mg/kg morphine (trt5) to control (trt0).(XLSX)  Click here for additional data file

Genes (372): AAAS AANAT AARS2 ABCA1 ABCA10 ABCA12 ABCB4 ABCC3 ABCC4 ABCC5 ABCC8 ABCC9 ABCG2 ABL2 ABLIM3 ABR ACACA ACADM ACADSB ACAN ACER2 ACHE ACLY ACMSD ACOT8 ACP5 ACSL1 ACSL3 ACSM2B ACSS2 ACTB ACTG2 ACTN2 ACTR1A ACTR1B ACVR1C ACVR2B ADAM12 ADAM17 ADAMTS2 ADAR ADCY1 ADCY2 ADCY5 ADCY6 ADCYAP1R1 ADD1 ADHFE1 ADI1 ADORA2A ADRA1A ADRA1B ADRA2B ADSS2 AGPAT1 AGPAT2 AGTR1 AHCTF1 AHCY AIM2 AIMP1 AK2 AK3 AKAP9 AKR1D1 AKT1 AKT1S1 AKT2 ALAS1 ALB ALDH5A1 ALDOA ALDOB ALG10 ALKBH3 AMOTL1 ANAPC10 ANGPT1 ANGPT2 ANGPTL4 ANK1 ANK3 ANP32A AP1B1 AP1G1 AP2A1 AP2A2 AP3M1 APAF1 APBB1IP APH1A APH1B APOA1 APOA2 APP AQP10 ARF1 ARF3 ARFGEF2 ARHGAP10 ARHGEF11 ARHGEF12 ARHGEF6 ARIH1 ARRB2 ARSB ARTN ASNS ATF2 ATF3 ATG5 ATM ATP10A ATP10B ATP1B2 ATP2A1 ATP2A2 ATP5F1A ATP5F1B ATP6V0A2 ATP6V0A4 ATR ATRIP AVP AXIN1 B2M B3GALT6 B3GNT3 B4GALT2 BAD BANF1 BCAN BCAR1 BCO1 BGN BIRC3 BLM BLNK BMAL2 BNIP2 BRCA1 BRF2 BTRC C1QB C1QBP C3 CA9 CAB39 CAB39L CAD CADM2 CALM1 CALM2 CALR CAMK2A CANX CARD11 CARS2 CASP1 CASP3 CASP8 CAV1 CBL CCAR1 CCL11 CCN2 CCNA2 CCNB1 CCNC CCND2 CCNE1 CCNH CCNO CCNT1 CCNT2 CCR2 CCR5 CCR6 CCT2 CCT3 CD274 CD2BP2 CD3D CD44 CD80 CDC20 CDC25A CDC37 CDC40 CDC6 CDH1 CDK1 CDK2 CDK5R1 CDK7 CDK8 CDT1 CENPA CEPT1 CGA CGN CHKA CHMP2B CHRNA1 CHRNA2 CHUK CISH CLDN10 CLNS1A CLOCK CLP1 CLTA CNOT10 CNTRL COASY COL1A2 CPSF1 CREB1 CREBBP CS CSF2 CSF2RA CSH1 CTDP1 CTNNB1 CTRB1 CTSB CUL5 CYP11B1 CYP17A1 CYSLTR2 DAGLB DCP1A DCP1B DCP2 DES DFFA DHCR24 DICER1 DIS3 DKC1 DLAT DLD DNA2 DOK1 DOLK DPM2 DPYD DSCAM DUSP4 E2F1 EEF1A1 EEF2 EFTUD2 EGF EGLN1 EGR1 EIF2S1 EIF4A3 EIF4B ERO1A ESR1 EXT1 F13A1 F2 FAM153A FCGR1A FEN1 FES FFAR1 FGA FGF1 FGF10 FGF17 FGR FLT1 FMOD FOS FSHB FURIN FYB1 FYN G6PC1 GABBR1 GABBR2 GABRA1 GCG GCK GCLC GDA GINS1 GJA10 GLB1 GLS2 GNA11 GNA13 GNA14 GNAI2 GNB1 GNB2 GRB2 GTF2F2 GTF3C2 GUCY1A1 GUSB H2AX H2AZ1 HEPH HMGA1 HNRNPD HRAS HTR1B IFNA10 IFNGR1 IKBKB IKBKE IL2RG IL6 INPP4B INPP5J IRAK1 IRAK4 ITGAV ITGB1 ITPR3 JAML KAT2A KCNA10 KCNK10 KCNMB2 KIF15 KPNA1 KRAS LPAR4 LPCAT1 LPCAT2 LPCAT4 LSM11 LY96 LZTS1 MAP3K7 MAPDA MT-CO2 MTM1 MTMR4 NCOR1 NFIB NUP107 OPN1MW PAPSS1 PIGA PLA2G10 POLA1 POLD1 POLR1C PRKAA2 PRKACA RAB3A RHCG RIGI RIMS1 RPS27A SLC12A1 SLC13A1 SLC15A2 SLC18A2 SLC1A4 SLC22A11 SLC2A10 SLC30A2 SNAP25 TBCA
Column: pone.0123047.s007.xlsx-Table_S6_C2_CPREACTOME_trt_5_--Unnamed_11

Paper: PMC4386824 (part 9 of 41)
